Source: Rummagene, which extracts columns of genes from supplementary tables. Genes are given as human symbols even where the study used another organism, and not in the table's order.

Genes (364): ABCB1, ABCC3, ABCG2, ABL1, ACE, ACHE, ADAM17, ADCY10, ADK, ADORA1, ADORA2A, ADRA1B, ADRB1, AGTR1, AGTR2, AKR1A1, AKR1B1, AKR1C1, AKT1, ALDH1A1, ALK, ALOX12, ALOX15, ALOX5, AMD1, APC, ARHGEF12, ARSL, ASIC2, ATM, ATR, AURKB, AURKC, AVPR1A, B3GAT1, BAK1, BAX, BBC3, BCL2, BCL2L1, BCL2L10, BCL2L11, BCL2L13, BCL2L14, BCL2L2, BCR, BDKRB2, BHMT, BLM, BMP2K, BMPR1A, BOK, BRAF, BRCA1, BRCA2, BRIP1, BUB1B, CA1, CACNA1G, CACNA1S, CACNA2D1, CAMK1, CAMKK1, CAPN1, CAT, CCND1, CCND2, CCND3, CD24, CD44, CDK16, CDK2, CDK4, CDK5, CDK6, CDKN1A, CDKN2A, CES2, CFTR, CHAT, CHDH, CHEK1, CHEK2, CHFR, CLK1, CNGA1, CNR1, COMT, CPA6, CPT2, CRABP1, CREBBP, CRTAM, CSNK1E, CTSG, CXCR1, CXCR2, CXCR4, CYP2A6, CYP2C9, CYP3A4, CYSLTR1, DAPK2, DAPK3, DBI, DCK, DCXR, DGUOK, DHFR, DICER1, DPP4, DPYS, DRD4, EBP, EDNRA, EGFR, ELANE, EPHA2, EPYC, ERBB2, ERBB3, ERBB4, ERCC2, ERCC3, ETV6, F2, FADS2, FANCA, FDFT1, FDPS, FER, FGFR1, FGR, FH, FIP1L1, FKBP1A, FKBP3, FKBP4, FKBP5, FMO1, FPGS, FPR1, FRK, FYN, GAK, GC, GGH, GLUL, GNRHR, GPBAR1, GRB2, GRIN1, GSR, GSTA1, H4C9, HCAR2, HCK, HDAC1, HDAC10, HDAC11, HDAC2, HDAC3, HDAC4, HDAC5, HDAC6, HDAC7, HDAC8, HDAC9, HDC, HMGCR, HPRT1, HRH1, HRH2, HSP90AA1, HSPA4, HSPA8, HUWE1, IGF1R, IKBKB, IL2RA, IL2RB, IL2RG, IMPDH1, INSR, ITGA2B, ITGB3, JAK1, JAK2, KAT6B, KCNA5, KCND3, KIF11, KMT2A, KNTC1, KRAS, LACTB, LCK, LIPF, LOX, LSS, LTA4H, LTB4R, LYN, MAD1L1, MAD2L1BP, MAOB, MAP2K1, MAP2K4, MAPK8, MAPK9, MARK2, MCL1, MGAM, MKNK2, MLNR, MMAB, MME, MMP13, MMP3, MMP7, MOAP1, MTHFS, MTNR1A, MTOR, MYLK2, NAT2, NCOA2, NEK2, NISCH, NMNAT1, NPC1L1, NQO1, NR1H4, NR1I2, NR1I3, NR3C1, NSMCE1, NTRK1, OAT, OGA, OGFR, OPRL1, OXTR, P2RX1, P2RY1, P2RY4, PAM, PCTP, PDE11A, PDE1A, PDE3A, PDGFRB, PEBP1, PGR, PIK3CA, PIM2, PLG, PLK1, PLK4, PLPP3, PMAIP1, PML, PNPLA6, POLH, PON1, PPARA, PPARD, PPARG, PPIA, PPP3CB, PRCP, PRKAA1, PRKCA, PROM1, PRSS1, PTAFR, PTGDR2, PTGER1, PTGS2, PTK2, PTPN1, PYCARD, RAD17, RARA, RARB, RASD1, RB1, RECQL4, REN, RHOH, RIPK2, RNF213, RPS6KA2, RXRA, RXRB, RYR1, S100A13, S100B, SCN2A, SEC23IP, SFTPC, SHBG, SIGMAR1, SLC12A2, SLC15A1, SLC18A1, SLC19A1, SLC22A6, SLC29A1, SLC35A2, SLCO1A2, SLCO1B1, SLCO1B3, SLCO4A1, SLCO4C1, SLK, SMG1, SQLE, SRC, SSTR1, STK10, STK16, STK17B, STK36, STK38L, STK4, STS, TACR1, TBXA2R, TCF3, TCN2, TH, TLR3, TLR7, TNK2, TOP1, TOP2A, TOP2B, TP53, TP63, TP73, TPMT, TPO, TRHR, TRPV3, TSPO, TTK, TUBA4A, TUBB, TYMS, TYR, UGDH, UGT2B11, UMPS, VDR, VKORC1, WRN, WT1, XDH, XPC, YES1, ZW10, ZWILCH, ZWINT
Column: supp_g3.113.006437_TableS6.xlsx-TO-gene; supp_g3.113.006437_TableS6.xlsx-DMSO-Unnamed_3; supp_g3.113.006437_TableS6.xlsx-MPTP-Unnamed_3; supp_g3.113.006437_TableS6.xlsx-MTOH-Unnamed_3; supp_g3.113.006437_TableS6.xlsx-PT-AMIDINE_8-Unnamed_3; and 60 more
Caption: Supporting Information

Paper: PMC3737177
